Paper: PMC9166778
Gene lists read by software from the paper's tables and supplementary files (Rummagene). Names were converted to human gene symbols, whatever the organism studied; row order is not kept.

Column: 41598_2022_Article_13199.nxml--Locus
Caption: In the HLA-A locus, 2**1**  Determined and associated alleles in seven HLA lociHLA-AHLA-BHLA-CHLA-DRB1HLA-DQA1HLA-DQB1HLA-DPB1
Genes (7): HLA-C, HLA-DQB1, HLA-DPB1, HLA-A, HLA-B, HLA-DRB1, HLA-DQA1
